Paper: PMC6377737
Gene lists read by software from the paper's tables and supplementary files (Rummagene). Names were converted to human gene symbols, whatever the organism studied; row order is not kept.

Column: 12864_2019_5515_MOESM3_ESM.xlsx-Sheet1-Unnamed_4
Caption: at least 1.5 fold in the opposite direction of the perturbed miRNA (Additional File **3**)  mRNA targets. mRNA targets of the modulated miRNA were limited to those changing by at least 1.5 fold in the opposite direction of the perturbed miRNA. (XLSX 158 kb)
Genes (27): ABCD2 ABHD10 ACKR5 ACSL1 ARRB2 ATP2B2 C11orf86 CALCRL CMTM4 CPT1A ERBB3 IL15 KLF12 LRP1 MSH2 NACC2 ONECUT1 PSTK RAB11FIP4 SH3BGRL3 SPAG1 SQLE TIMD4 TMEM144 WWC1 ZFYVE16 ZNF606

Column: 12864_2019_5515_MOESM3_ESM.xlsx-Sheet1-Unnamed_8
Genes (348): A1BG AACS ABCD2 ABCG2 ABLIM3 ABTB3 ACACA ACACB ACLY ACP3 ACSM5 ADAM2 ADAMTS1 ADGRG5 ADH6 ADRA1A AGXT AK9 AKAP5 AKR1C4 ALDH1A1 ALOX5AP ALPI ANGPTL8 ANXA2 AOPEP ARL11 ASPG ATCAY ATF5 ATP8A1 B3GALT1 BRCA1 BUB1 BUB1B C11orf86 C11orf96 CA2 CACNG3 CADM4 CAPNS2 CAVIN3 CCL5 CCN1 CCNA2 CCNB2 CCNE2 CCNF CD36 CD69 CD7 CDH26 CDHR4 CDX2 CEBPE CENPH CENPQ CHKA CHMP4C CISH CLEC7A COL8A2 CORO2A CRYAB CUX2 CXCL10 CXCL14 CYP17A1 CYP1A1 CYP1A2 CYP2C18 CYP2U1 CYP3A7 CYTH4 DAPL1 DCTD DDAH1 DDHD1 DERL3 DLGAP5 DTL ECT2 EDIL3 EFEMP1 EFNA1 EGLN3 EGR1 EML5 EPHA2 EPHA3 EPSTI1 ESCO2 ESR1 ETV6 EVI2B EXTL1 FAAP100 FABP2 FAIM2 FAM111A FAM117B FAM13C FAM181A FAM81A FAS FEV FLVCR2 FOXC1 FOXH1 FOXP2 FSTL3 G0S2 G6PC1 G6PD GALNT3 GALNTL6 GAPT GAS2L3 GDF7 GMPR GP2 GPNMB GPR157 GPR22 H2AC11 H2AC12 H2AC15 H2AC25 H3C1 H3C8 HAO2 HBB HES1 HLTF HMCN2 HMMR HOPX HOXA5 HOXB3 HOXB7 HOXD4 HSPA4L HUNK HYDIN ICA1 IER3 IGFBP5 INHBE INMT INSIG1 INSIG2 ISG20L2 JPH2 KATNA1 KCNE4 KCNG1 KCNJ12 KCNMA1 KCTD14 KCTD15 KCTD16 KHDC3L KIF18B KLHDC7B KLRD1 KNL1 KNTC1 KRT19 LAMA3 LCP1 LGSN LILRB4 LOXL4 LRRC39 LRRC4B LRRN4 LSM4 LYPD6 LYZ MAD2L1 MAML3 MASTL MCM3 MCM4 ME1 MFAP5 MFGE8 MICAL2 MID1IP1 MINPP1 MKI67 MMD2 MS4A12 MSLN MUC5B MYC MYH13 NAB2 NANOS1 NFAM1 NFKBID NFKBIZ NGB NKG7 NKX2-4 NMRK1 NPAS2 NPFFR1 NR0B2 NRXN1 NUMBL NUSAP1 NWD2 NYAP2 ODAD1 OR51E2 OSBPL10 PABPC1L2A PACC1 PALM2AKAP2 PAQR4 PAX5 PBK PCLAF PCSK5 PDE5A PDP2 PDPN PER3 PKLR PLA1A PLA2G7 PLAAT5 PLK1 PLK3 PMVK PNKD PNPLA3 PODNL1 POU3F3 PPARD PPARGC1A PPP2R5B PPRC1 PRC1 PRF1 PRKCE PRRG4 PRRT3 PRX PSPN PTGFR PTK6 PYCR1 PYGO1 RAB30 RAD51AP1 RASD2 RAX RBM24 RBP2 REG3G REG4 RFX2 RGR RGS16 RGS18 RHBG RHO RHOB RIMKLB RIMS2 RND2 RPP38 RPRM RRM2 RRP8 RSPH6A S100A10 SACK1D SALL1 SAPCD2 SBSPON SCD SCRN1 SCRT2 SDR9C7 SEMA3C SERPINA7 SERTAD4 SFN SFTPC SGK1 SGK2 SH2D1B SHISA6 SLC10A2 SLC13A5 SLC1A4 SLC22A8 SLC25A25 SLC25A30 SLC30A8 SLC35D3 SLC4A3 SLC6A6 SLC7A5 SNTG1 SNX31 SOX10 SPHKAP SSX2IP ST8SIA1 STMN1 SULF2 TBX3 TBX4 TEF TENM2 TENM3 TENT4A TENT5D THRSP TIMELESS TMED3 TMEM107 TMEM151B TMEM164 TMEM222 TMEM45B TOP2A TRIM65 TSPYL4 TTLL9 TUBA1A TUBGCP5 TULP1 UCN2 UPK1B UPK3B UQCC3 USP18 UTP25 VASH1 VAT1 VNN1 WDR90 ZNF385D

Column: 12864_2019_5515_MOESM3_ESM.xlsx-Sheet1-Unnamed_12
Genes (304): ABHD17C ACOT7 ADAMTS1 ADGRE1 ADIPOQ AHSG ALB ALOX15B ALX1 ALYREF ANGPTL3 ANLN APCDD1L APOA2 APOA5 APOB APOC2 APOC4 APOF AQP11 AQP2 AQP3 AQP4 AQP8 AQP9 ARHGAP11A ARHGEF39 ASPN ATF3 ATP1A2 AZGP1 BAAT BARD1 BBOX1 BDH1 BICDL1 BNC2 BOK BUB1B C2 C7 C9 CA14 CACNG5 CALB1 CAV2 CBX3 CCDC117 CCDC88A CCNB1 CCNB2 CCNE1 CCNF CD28 CD68 CDCA3 CDH17 CDK1 CDKN1A CEP55 CFH CFHR1 CHST9 CKS1B CLTRN CLU CPB2 CPN2 CPS1 CRP CTSD CXCL11 CXCL13 CXCL16 CYP1A2 CYP2C18 CYP2C19 CYP2C9 CYP3A5 CYP4A11 CYP8B1 CYTH4 DCTN6 DLGAP5 DMBT1 DNAH11 DNASE1 DRC9 DTL DUSP1 E2F1 ECRG4 ECT2 EDNRB EGFL6 EPB41L3 ESCO2 ETV1 F11 F12 F3 F9 FA2H FAM111A FBLN1 FCF1 FCN1 FGA FGG FGL1 FLACC1 G6PC1 GABRP GADD45G GARNL3 GAS2L3 GC GLIPR1 GPNMB GREM2 GTSE1 GULP1 H2AC11 H2AC15 H2AC25 H3C1 H3C4 H4C9 HABP2 HACD3 HMMR HTRA1 IDI2 IGF1 IGFBP1 IL12RB1 INHBC INMT IRS2 ITIH1 KCNE5 KCNJ1 KCNJ15 KIAA0040 KIF18B KIF23 KIF4A KNL1 KNTC1 LAMC2 LCAT LIMS2 LIPE LMNB1 LMO1 LOXL4 LPIN2 LPL LRRC19 LRRC66 MAB21L3 MAD2L1 MAF MAL2 MAN1C1 MBL2 MBOAT2 MCM5 MCM6 MINDY2 MMP11 MTURN MXI1 MYBL1 MYC NABP1 NDRG4 NDUFB2 NEK3 NETO2 NOVA1 NT5DC2 NUF2 NUPR1 OGG1 ONECUT1 OR7D2 ORM1 OSMR OSR2 PABPC4 PAPSS2 PBK PCK1 PCLAF PCMTD1 PCSK6 PDE1A PDPN PFN2 PHGDH PIK3R3 PKMYT1 PLAC8 PLBD1 PLIN1 PLK1 PLOD2 PLXNA4 PM20D2 POLR2M PPP1R1B PRC1 PROX1 PSPH PTGR2 PTGS2 PTTG1 RAC2 RANBP3L RASL12 RBBP4 RGS16 RNASE4 RRM2 S100A1 S100G SAMHD1 SCD SCIN SELENOH SEM1 SERPINA1 SERPINA4 SERPIND1 SGPP1 SIM2 SKA3 SLC10A1 SLC10A2 SLC13A1 SLC15A1 SLC16A1 SLC16A2 SLC16A6 SLC22A23 SLC22A5 SLC26A7 SLC27A5 SLC28A1 SLC2A2 SLC37A4 SLC38A4 SLC38A7 SLC4A4 SLC4A7 SLC5A11 SLC5A12 SLC6A12 SLC6A19 SLC7A6 SLC7A8 SLFN13 SMC2 SMPX SNAP91 SNX3 SPICE1 SPIN4 SPP2 SPTA1 STEAP2 STMN1 SULT1E1 TAP2 TAT TDO2 THRSP TM4SF4 TMED6 TMED9 TMEM107 TMEM144 TMEM207 TMEM42 TMEM65 TNFRSF11B TNFRSF12A TOP2A TP63 TPD52L1 TSPAN12 TST TTK TTPA TTR UCMA UGT2B15 UGT2B17 UGT8 VCAN VNN1 WNT7B XDH

Column: 12864_2019_5515_MOESM3_ESM.xlsx-Sheet1-Unnamed_16
Genes (104): AACS AADAT ADCK5 ALDOB ARMC10 ART5 BCKDK C8orf58 CBFA2T3 CCL5 CD96 CHAC1 CHORDC1 CHST12 CLDN2 CLSPN CNR1 CSRNP1 CXCR2 DLL1 DNAJA1 DNAJB4 DUSP10 EARS2 EDN1 ELL2 FCN1 FITM2 GALNT12 GIMAP6 GNAI3 GPR157 GPRC5C GYS1 HDDC2 HIPK4 HMOX1 HSP90B1 HSPA4L HSPB8 IPO7 IRAK2 JPH1 JUN KANK1 KCNH4 KCNJ2 KLF15 LRRC10B LURAP1L MAFK MAP3K6 MCL1 MINDY4 MPDZ MTHFR MYRIP NCEH1 NPR3 NRM NUAK2 PARM1 PATZ1 PDGFB PDK4 PEX13 PI4K2B PIP4P2 PLAGL1 PLAT PROK2 PTGS2 PYCARD RAB1B RASGEF1B REL RORA RSPO3 SELENBP1 SEMA4A SERPINA10 SERPINH1 SIX4 SLC25A25 SLC7A1 SLCO4C1 SMARCD1 SNX16 SOCS2 SYNC TAT TBPL1 TMEM33 TNFSF10 TPPP TRIP10 TSC22D2 TTC22 UBFD1 UMOD VTCN1 WNT2B ZBTB16 ZNF654

Column: 12864_2019_5515_MOESM3_ESM.xlsx-Sheet1-Unnamed_20
Genes (157): ACSM2A ACTC1 ADAM28 ADCYAP1R1 ADGRE5 ADH7 ADIPOQ ADRA1A AGR3 AHSG AK9 ALDOB ANGPTL4 ANLN ANO4 AOC3 AOX1 APOB AQP4 AR ARHGEF39 ARMC2 ATP2A3 ATP2B4 BPIFA1 C10orf53 CABCOCO1 CALN1 CAMK4 CAPN13 CAPN6 CBX3 CCDC33 CCDC40 CCDC80 CCDC81 CCL5 CCNE1 CCNE2 CCNF CD27 CDCA2 CDH26 CFAP61 CHEK1 CHST9 CMKLR1 COL13A1 COL6A5 CR2 CRACR2A CRP CXCL10 CYP4B1 DACT1 DHFR DMRT2 DNAH12 DNAI1 DRC5 ECM2 EFCC1 ERICH3 FABP1 FAM107A FBP1 FBXO5 FCGR1A FCN1 FGFR4 FKBP11 FNDC1 FOXC1 FZD8 GMNC GPR174 GPRC5B GSN GZMM HTR4 HYDIN IGFBP3 JAG1 KBTBD11 KCNA2 KCNG1 KCNJ3 KCNK2 KCNMB2 KIF23 KLK6 LAYN LDLRAD1 LGI1 LGI2 LPAR3 LRATD1 LRGUK LRRN3 MAMDC2 MAS1 MASTL MID1 MSR1 MUC20 MYBPC2 MYH1 NEB NKG7 NME5 NSUN7 NWD1 ORC1 OSCAR PAX9 PBLD PMP2 POLE PPARA PREX2 PRX PTGFR PTP4A3 RAMP1 RARRES1 RECK RGS22 SELENBP1 SGCG SGO1 SLC17A9 SLC26A4 SLC3A1 SLC7A5 SLC8A3 SOBP SOX2 SOX7 STAT4 STK32C STMN2 SULT1B1 TACR1 TBX18 TERF2IP TMC5 TMT1A TNNT2 TPH1 TPPP3 TPX2 TTR UCP1 VSIG1 WNT2B WNT7A ZNF705A
